Paper: PMC13796283
Gene lists read by software from the paper's tables and supplementary files (Rummagene). Names were converted to human gene symbols, whatever the organism studied; row order is not kept.

Column: 41467_2026_79206_MOESM6_ESM.xlsx-RH30_Myogenic-Ensembl; 41467_2026_79206_MOESM6_ESM.xlsx-RH30_Myogenic-symbol; 41467_2026_79206_MOESM6_ESM.xlsx-RH41_Myogenic-Ensembl; 41467_2026_79206_MOESM6_ESM.xlsx-RH41_Myogenic-symbol
Genes (8): TNNT1, DES, CAV3, CHRNA1, MEF2C, MYOD1, MEF2D, MYOG

Column: 41467_2026_79206_MOESM6_ESM.xlsx-RH30_Adipogen-Ensembl; 41467_2026_79206_MOESM6_ESM.xlsx-RH30_Adipogen-symbol; 41467_2026_79206_MOESM6_ESM.xlsx-RH41_Adipogen-Ensembl; 41467_2026_79206_MOESM6_ESM.xlsx-RH41_Adipogen-symbol
Genes (5): PNPLA2, FASN, CEBPB, ACACA, SREBF1

Column: 41467_2026_79206_MOESM6_ESM.xlsx-RH30_SmoothMu-Ensembl; 41467_2026_79206_MOESM6_ESM.xlsx-RH30_SmoothMu-symbol; 41467_2026_79206_MOESM6_ESM.xlsx-RH41_SmoothMu-Ensembl; 41467_2026_79206_MOESM6_ESM.xlsx-RH41_SmoothMu-symbol
Genes (11): TAGLN, PDLIM3, SMTN, CALD1, NOTCH3, TPM2, TPM1, CNN2, DES, MYH11, SRF

Column: 41467_2026_79206_MOESM6_ESM.xlsx-RH30_FAP-Ensembl; 41467_2026_79206_MOESM6_ESM.xlsx-RH30_FAP-symbol; 41467_2026_79206_MOESM6_ESM.xlsx-RH41_FAP-Ensembl; 41467_2026_79206_MOESM6_ESM.xlsx-RH41_FAP-symbol
Genes (9): COL6A2, FN1, COL5A1, TGFBI, COL6A1, SPARC, COL1A1, PDGFRA, COL3A1

Column: 41467_2026_79206_MOESM6_ESM.xlsx-RH30_lipolysi-Ensembl; 41467_2026_79206_MOESM6_ESM.xlsx-RH30_lipolysi-symbol; 41467_2026_79206_MOESM6_ESM.xlsx-RH41_lipolysi-Ensembl; 41467_2026_79206_MOESM6_ESM.xlsx-RH41_lipolysi-symbol
Genes (5): PNPLA2, PDE3B, ABHD5, MGLL, PRKACA
